Paper: PMC5904991
Gene lists read by software from the paper's tables and supplementary files (Rummagene). Names were converted to human gene symbols, whatever the organism studied; row order is not kept.

Column: 13071_2018_Article_2835.nxml--Target
Caption: synthesized using the Thermo Fisher Scientific RevertAid First Strand cDNA Synthesis Kit (lot number K**1**)  Sequences of oligonucleotide primers used for real-time PCRCaspase 3Caspase 8Caspase 9Caspase 4ATF4ATF6GRP78CHOPXBP1GAPDH
Genes (6): ATF4, ATF6, DDIT3, GAPDH, HSPA5, XBP1
